Paper: PMC11476535 (part 1 of 2)
Source: Rummagene, which extracts columns of genes from supplementary tables. Genes are given as human symbols even where the study used another organism, and not in the table's order.

Column: 12864_2024_10820_MOESM1_ESM.docx-0-Primary_antibodies
Genes (5): DSG4, GATA3, LEF1, MYC, PRDM1

Column: 12864_2024_10820_MOESM2_ESM.xlsx-ME_DEGs-gene
Genes (1697): AAAS, ABCA1, ABCC1, ABCC5, ABCF1, ABLIM1, ABRACL, ABTB3, ACAA1, ACAD11, ACADVL, ACAP1, ACLY, ACOT7, ACP3, ACP5, ACSF2, ACSL3, ACSS2, ACTA2, ACTBL2, ACTL6A, ACTN3, ADAMTS1, ADAMTS12, ADD3, ADGRF4, AFAP1, AFDN, AFF3, AGO4, AHCY, AHI1, AHNAK, AHSA1, AJUBA, AK1, AK8, AKIRIN1, AKIRIN2, AKR1A1, AKR1B1, ALCAM, ALDH1A3, ALDH7A1, ALG2, ALKBH7, ALOX15B, ALYREF, AMOTL2, AMTN, ANAPC13, ANAPC2, ANKRA2, ANKRD28, ANLN, ANO10, ANO6, ANP32E, ANXA1, ANXA11, AOPEP, AP2M1, AP3B1, APBA3, APC, APCDD1L, APLP2, APOE, APPBP2, APPL1, ARAP2, AREG, ARFGEF1, ARHGAP10, ARHGAP28, ARHGAP29, ARHGAP32, ARHGAP42, ARHGAP5, ARHGEF26, ARID5B, ARL14EP, ARL3, ARL4A, ARL4C, ARL8B, ARRDC4, ARSB, ASAH1, ASAP1, ASCC2, ASF1A, ASPH, ASPM, ASPSCR1, ASS1, ASTE1, ATAD2, ATAD5, ATF3, ATP10D, ATP11C, ATP13A4, ATP1A1, ATP1B1, ATP23, ATP2B1, ATP2C1, ATP5F1B, ATP5F1C, ATP5MC3, ATP6V0B, ATP6V1B2, ATP6V1C1, ATP6V1G1, ATP6V1H, ATRX, AURKA, AURKB, AXIN1, B4GALT1, BAMBI, BARD1, BARX2, BASP1, BATF3, BAZ1B, BBLN, BBS12, BBX, BCAP29, BCAS3, BCAS4, BCAT2, BCL11B, BCL2, BCL6, BCS1L, BEND5, BICDL1, BLM, BLTP1, BLVRB, BMP2, BMP2K, BMP4, BMP7, BMPER, BNC1, BNIP3, BORA, BPIFC, BRCA1, BRCA2, BRD2, BRD3, BRI3BP, BRIP1, BSCL2, BTBD3, BTG1, BTG3, BUB1, BUB1B, BUB3, BUD23, BZW2, C11orf71, C18orf21, C1D, C1GALT1, C21orf91, C2CD2L, C2CD5, C4orf33, C9orf152, CA2, CACYBP, CADM1, CALCOCO2, CALD1, CALM3, CALML5, CAMK1, CAMK2G, CAMKK2, CANX, CAPG, CAPN5, CASP8AP2, CAST, CAT, CAV1, CAV2, CAVIN1, CBX2, CBX3, CBX5, CCDC14, CCDC148, CCDC159, CCDC171, CCDC18, CCDC186, CCDC34, CCDC50, CCDC69, CCDC77, CCDC88A, CCDC91, CCDC93, CCHCR1, CCL20, CCN1, CCN2, CCNA2, CCNB2, CCNE1, CCNE2, CCNG1, CCNI, CCNL1, CCSAP, CCT2, CCT7, CCT8, CD164, CD2AP, CD44, CD82, CD9, CDC25C, CDC45, CDC5L, CDC6, CDC7, CDCA2, CDCA3, CDCA7, CDCA8, CDCP1, CDK1, CDK14, CDK2, CDK5RAP2, CDK6, CDKN1A, CDKN1B, CDKN1C, CDKN2AIP, CDO1, CELSR2, CENPE, CENPF, CENPH, CENPK, CENPN, CENPS, CENPT, CENPU, CENPW, CEP112, CEP128, CEP135, CEP152, CEP162, CEP290, CEP295, CEP44, CEP55, CEP72, CEP83, CERK, CERS4, CETN3, CFAP20, CFLAR, CGAS, CHAF1A, CHCHD3, CHD1, CHD1L, CHD3, CHD6, CHD7, CHEK1, CHGA, CHI3L1, CHMP2A, CHPT1, CHST11, CIAO2B, CIAPIN1, CIB2, CIDEA, CIP2A, CIRSR, CKAP2, CKAP2L, CKAP5, CKS2, CLCA2, CLDN1, CLDND1, CLIC4, CLSPN, CLSTN3, CLTB, CLTC, CMBL, CMTM5, CMTM8, CNBP, CNDP2, CNFN, CNIH4, CNN3, CNTLN, CNTRL, COL14A1, COMMD9, COMTD1, COPZ2, CORO1A, CORO1C, COTL1, COX7A1, CPAP, CPD, CPEB2, CPEB4, CPNE2, CPNE8, CPO, CPXM1, CPXM2, CRABP1, CREG2, CROCC, CRPPA, CRYAB, CRYBG2, CRYM, CSAD, CSGALNACT1, CSK, CSKMT, CSNK2A2, CSPP1, CSRP2, CST3, CST6, CSTA, CTDSPL, CTDSPL2, CTNNAL1, CTNNB1, CTNNBL1, CTSH, CTSV, CUEDC2, CUX1, CWH43, CXCL14, CXCR4, CXXC1, CYP20A1, CYP51A1, CYTH3, DAPL1, DBF4, DBN1, DCBLD2, DCK, DCLK3, DCLRE1A, DCN, DCT, DCTPP1, DDIAS, DDR1, DDRGK1, DDX1, DDX11, DDX18, DDX20, DDX31, DDX39A, DDX39B, DDX46, DDX5, DDX55, DDX6, DEAF1, DEK, DENND2C, DENND5A, DENND6B, DEPDC1, DEPDC1B, DERL1, DERL3, DGAT2, DGCR8, DGKA, DGKZ, DHDDS, DHDH, DHRS12, DHRS3, DHX32, DHX36, DIAPH3, DIPK1C, DKC1, DLG1, DLG5, DLGAP4, DLGAP5, DLK2, DLX2, DLX4, DMXL2, DNA2, DNAAF10, DNAJB4, DNAJC1, DNAJC3, DNAJC4, DNAJC9, DNMT1, DNPEP, DNPH1, DNTTIP2, DOCK8, DPCD, DPM1, DPP4, DPP7, DPYSL2, DRC4, DRC9, DSC1, DSC2, DSG1, DSG2, DSG3, DSP, DST, DTL, DTX2, DTYMK, DUSP1, DUSP7, DYNC2I2, DYNLL2, DYRK1B, DZIP1, E2F2, E2F7, E2F8, EAF1, EBNA1BP2, ECE1, ECHDC1, ECI2, ECRG4, ECT2, EDA, EEF1E1, EFHC2, EFHD1, EFNA2, EFNB1, EGFR, EGLN3, EGR1, EHD4, EHMT2, EIF1AX, EIF2AK2, EIF2AK4, EIF2B3, EIF2B4, EIF4A3, EIF4G2, EIF5, ELF3, ELL2, ELOVL6, ELOVL7, EMD, EMP1, EMP2, ENAH, ENDOG, ENTPD3, ENY2, EPB41L1, EPB41L2, EPCAM, EPHA4, ERAP2, ERCC6L, ERRFI1, ESCO2, ESRRA, ETFA, ETFB, ETFDH, ETHE1, ETS2, EVA1C, EXO1, EXO5, EXOSC8, EXPH5, EZH2, FABP7, FADS1, FAM117B, FAM135A, FAM161A, FAM162A, FAM167A, FAM177A1, FAM185A, FAM229A, FAM229B, FAM241B, FAM32A, FAM76B, FANCD2, FARSB, FASN, FBL, FBLN1, FBP2, FBXO15, FBXO31, FBXO4, FBXO5, FBXW5, FBXW7, FDFT1, FDPS, FDXR, FERMT1, FERMT2, FGF12, FGF19, FGF2, FGFR1, FGFR2, FGFR3, FGGY, FHDC1, FHOD3, FIBP, FIGNL1, FILIP1L, FIRRM, FIS1, FKBP11, FKBP4, FKBP5, FKBPL, FLRT3, FMN1, FMO2, FMR1, FN3KRP, FNBP1L, FOCAD, FOS, FOSB, FOSL2, FOXN3, FOXP4, FRA10AC1, FRMD8, FRRS1, FSCN1, FTH1, FUCA1, FUS, FZD10, FZD7, G2E3, GADD45A, GADD45G, GALNS, GALR3, GALT, GARRE1, GAS2L3, GATA3, GATM, GBA1, GBE1, GCAT, GCC2, GCLM, GDE1, GDPD3, GDPD5, GEN1, GGH, GINM1, GINS1, GINS4, GJB2, GJC1, GKAP1, GLCCI1, GLDN, GLI2, GLI3, GLOD4, GLS, GLTP, GLUL, GMDS, GMNN, GMPS, GNMT, GOLIM4, GOT2, GPAT2, GPC4, GPNMB, GPR153, GPRC5A, GPRC5B, GPS2, GPX4, GRIA3, GRN, GSE1, GSR, GSS, GTF3C1, GTF3C5, GXYLT1, GYG1, GYPC, H1-1, H1-2, H1-4, H1-5, H2AC20, H2AC6, H2AJ, H2AZ1, H2AZ2, H2BC5, HACD1, HADHA, HAGH, HAT1, HAUS2, HAUS6, HBP1, HDAC2, HDGF, HDGFL3, HEBP2, HELLS, HEPHL1, HERPUD1, HES1, HES7, HEY1, HIRIP3, HIVEP1, HJURP, HK1, HM13, HMGCR, HMGCS1, HMMR, HMOX2, HNRNPA2B1, HNRNPAB, HNRNPD, HNRNPK, HNRNPM, HNRNPR, HNRNPU, HOXC13, HOXC4, HOXC8, HP1BP3, HPF1, HRAS, HS3ST2, HS3ST6, HSCB, HSD17B10, HSD17B2, HSD17B4, HSP90AA1, HSP90AB1, HSPA4L, HSPA8, HSPB1, HSPD1, HTATIP2, HUNK, IAH1, ID3, ID4, IDE, IDH2, IER2, IFIT5, IFITM3, IFNGR1, IFNGR2, IFT27, IGF2BP2, IGFBP5, IGFBP6, IGFBP7, IGFLR1, IGSF8, IL13RA1, IL20RB, IL36G, ILF3, IMPDH2, INAVA, INCENP, ING2, INPP4A, INPP5B, INPP5D, IPO13, IPO5, IQGAP2, IRAK1BP1, IRX1, IRX2, IRX3, IRX4, IRX5, ISM1, ISYNA1, ITGA2, ITGB4, ITPR2, ITSN1, IVNS1ABP, JADE2, JADE3, JAG1, JAG2, JARID2, JPH1, JUN, KANK1, KAT8, KBTBD8, KCNIP3, KCNK1, KCNK7, KDM2B, KDM5B, KDM7A, KHDRBS3, KHSRP, KIF11, KIF13B, KIF14, KIF15, KIF18A, KIF20A, KIF20B, KIF21A, KIF22, KIF23, KIF27, KIF2A, KIF2C, KIF4A, KIFAP3, KIFC1, KITLG, KLC3, KLF2, KLF4, KLHDC8A, KLHL42, KLK10, KLK12, KNL1, KNTC1, KRT14, KRT15, KRT17, KRT19, KRT23, KRT25, KRT27, KRT28, KRT35, KRT5, KRT7, KRT71, KRT75, KRT78, KRT8, KRT85, KTN1, LACTB, LAP3, LAPTM4A, LARP1B, LBR, LCLAT1, LDB1, LDHA, LEF1, LGALS3, LGR5, LIG1, LIPM, LLGL2, LMCD1, LMNA, LMNB1, LMNB2, LNPEP, LNX2, LONP1, LONRF1, LPAR3, LPAR6, LPCAT1, LPIN3, LRIG3, LRP1, LRP12, LRRC1, LRRFIP2, LRRK2, LSM11, LSM3, LSM5, LSM7, LTBP1, LUC7L, LUC7L3, LURAP1L, LY6G6D, LYAR, LYNX1, LYPD6B, LYPLAL1, MACF1, MACROH2A1, MAGT1, MAN2B1, MANSC1, MAP1B, MAP1LC3A, MAP2, MAP7, MAP7D1, MAPK13, MAPK14, MAPKAPK3, MAPRE2, MARCKS, MASTL, MAT2B, MB21D2, MBD2, MBD4, MBNL1, MBOAT1, MCM10, MCM2, MCM3, MCM4, MCM5, MCM6, MCM7, MCTP2, MCUB, MDFI, MDK, ME1, MED13L, MED31, MEIS1, MELK, MESD, METRNL, METTL26, MEX3D, MGST1, MGST2, MGST3, MIF, MIS18A, MIS18BP1, MIX23, MKKS, MLEC, MLH1, MLH3, MLLT1, MME, MMEL1, MMP1, MND1, MNS1, MOB1B, MOCOS, MOGAT1, MOSMO, MOSPD1, MPDZ, MPHOSPH10, MPHOSPH9, MPP2, MPZL2, MPZL3, MREG, MRPL39, MRPL41, MRPL54, MRPS11, MRPS14, MRPS23, MRPS25, MSH2, MSH6, MSMO1, MT-CO2, MT2A, MT4, MTA3, MTCH1, MTF2, MTFR2, MTHFD1, MTHFD2, MTPN, MTX1, MUC15, MUL1, MVK, MVP, MXRA5, MYB, MYBL1, MYBL2, MYC, MYCN, MYG1, MYH10, MYH6, MYH7B, MYL10, MYL6B, MYO18A, MYO1B, MYO5C, MZF1, NAA10, NAALADL2, NADK2, NASP, NCAM1, NCAPD2, NCAPD3, NCAPG, NCAPG2, NCAPH, NCAPH2, NCK2, NCKAP5, NDC1, NDC80, NDFIP1, NDP, NDRG1, NDUFA12, NDUFA2, NDUFAB1, NDUFAF1, NDUFB3, NDUFB4, NDUFS2, NDUFS3, NDUFS6, NEDD9, NEIL3, NEK1, NEK2, NET1, NEXN, NFIB, NFIC, NFIX, NFKBIA, NGDN, NGEF, NIBAN1, NIFK, NIPAL2, NIPAL3, NKD1, NKD2, NKPD1, NMI, NMRAL1, NOL7, NOP56, NOP58, NOTCH1, NOTCH3, NPNT, NPTX2, NR3C1, NR4A1, NR4A2, NRIP1, NRP1, NRP2, NSD3, NSDHL, NSFL1C, NSMAF, NSMCE1, NSMCE2, NSMCE4A, NT5C, NT5DC1, NTMT1, NUB1, NUDC, NUDT14, NUDT16, NUDT21, NUDT22, NUDT9, NUF2, NUP205, NUP210, NUP37, NUP54, NUP93, NUPR1, NUSAP1, NXT2, OCIAD2, OCRL, OGFRL1, OIP5, OPTN, ORC1, ORC6, OSBPL2, OSBPL6, OSER1, OXLD1, OXSR1, P4HA2, PABIR2, PABPN1, PACS1, PACSIN3, PADI3, PAFAH1B2, PAFAH1B3, PAG1, PAK1, PALS1, PAOX, PAPOLA, PARD6B, PARP1, PARP16, PARPBP, PCDH7, PCGF6, PCNA, PCSK1, PCSK7, PCYOX1, PDCD4, PDE5A, PDE7A, PDGFA, PDLIM4, PDLIM7, PDS5A, PDS5B, PDZRN3, PELI1, PEX16, PEX7, PFKL, PFKP, PGK1, PGLYRP1, PGP, PGRMC1, PHF10, PHF14, PHF2, PHF3, PHGDH, PHIP, PHLDB2, PHOSPHO2, PIGK, PIK3R1, PINK1, PIP4K2A, PKMYT1, PLA2G4A, PLCD1, PLD3, PLEKHG1, PLEKHM2, PLEKHO1, PLGRKT, PLIN2, PLK1, PLK2, PLK4, PLOD2, PLPPR3, PLXDC2, PLXNA2, PML, PNN, PNPLA2, POLA1, POLD1, POLD2, POLE2, POLQ, POLR1G, POLR2H, POLR3GL, PPA1, PPA2, PPARGC1B, PPEF1, PPIB, PPIF, PPIG, PPM1B, PPM1G, PPP1R13B, PPP1R14C, PPP1R36, PPP2R1B, PPP2R3A, PPP2R5A, PPP4R4, PRC1, PRDM1, PRDX4, PRDX5, PRICKLE1, PRKAR1B, PRKAR2B, PRMT1, PROM2, PRPH, PRR11, PRRC2C, PRRG4, PRTFDC1, PRXL2B, PSMA3, PSMA5, PSMA7, PSMB9, PSMD11, PSMD8, PSME1, PSME2, PSRC1, PTBP1, PTCH1, PTGER2, PTHLH, PTOV1, PTPN1, PTPN18, PTPRE, PTPRK, PUM1, PXDN, PXK, PYCARD, QRFPR, QSOX2, RAB10, RAB14, RAB15, RAB1A, RAB20, RAB21, RAB24, RAB25, RAB27B, RAB2A, RAB32, RAB38, RAB3GAP1, RAB8B, RACGAP1, RAD18, RAD21, RAD23A, RAD51AP1, RAD54L, RAI14, RALB, RALGAPA2, RALY, RANBP1, RAP2C, RARB, RARRES2, RASL11A, RASL11B, RASSF7, RASSF9, RB1, RBBP7, RBL1, RBM38, RBM43, RBM8A, RBP1, RCC1L, RCN2, RDH10, RDH12, RECQL4, REEP4, REEP5, REL, REPS1, RESF1, RET, RFC1, RFC2, RFC3, RFC4, RFXAP, RGL1, RGMA, RGMB, RGS10, RGS12, RHBDL3, RHEB, RHNO1, RHOV, RIF1, RIGI, RIMKLB, RIMS4, RIN2, RING1, RIOK1, RIT1, RMI1, RMND5B, RNASEH2A, RNASEH2B, RNASEH2C, RND3, RNF128, RNF130, RNF149, RNF168, RNF169, RNF180, RNF181, RNF217, RNF32, RNF44, RNH1, RNPEP, ROCK1, RPA1, RPL26L1, RPLP0, RPS6KB2, RRM1, RRM2, RRP1B, RSRC2, RTF1, RTRAF, RUNDC3A, RUVBL1, RUVBL2, RWDD3, S100A10, S100A11, S100A12, S100A16, S100A2, S100A8, SACK1B, SACK1D, SACK1H, SAE1, SAFB, SALL2, SAMD11, SAMD5, SAMD8, SAR1B, SASH1, SASS6, SAT1, SCAPER, SCARB1, SCLY, SCP2, SCPEP1, SDC2, SDC4, SDE2, SDF2L1, SDR16C5, SECISBP2L, SELENBP1, SEMA4D, SEPHS1, SERGEF, SERINC2, SERPINB13, SERPINB8, SERPINH1, SESN2, SESN3, SF3A3, SFMBT1, SFPQ, SFRP1, SFT2D2, SFXN1, SGF29, SGK1, SGK3, SGO1, SH2B2, SH3BGRL, SH3BP4, SH3GLB1, SHCBP1, SHF, SHH, SHISAL1, SIAH2, SIK2, SIPA1L1, SIPA1L2, SIVA1, SKA1, SLBP, SLC12A7, SLC15A4, SLC16A11, SLC16A7, SLC1A3, SLC1A4, SLC25A13, SLC25A24, SLC25A4, SLC25A5, SLC27A3, SLC29A1, SLC35B2, SLC35E3, SLC35G1, SLC37A3, SLC39A10, SLC39A14, SLC39A6, SLC39A8, SLC3A2, SLC40A1, SLC41A2, SLC43A3, SLC52A3, SLC6A6, SLC7A1, SLC7A5, SLCO3A1, SLCO5A1, SLF1, SLK, SMAD1, SMAD2, SMAD4, SMAP2, SMARCA1, SMARCC1, SMARCD1, SMARCD3, SMARCE1, SMC1A, SMC2, SMC3, SMC4, SMC6, SMPD2, SMPD4, SMYD2, SNAP25, SNCAIP, SNRNP25, SNRPA, SNRPA1, SNRPB, SNRPB2, SNRPD1, SNRPD3, SNRPN, SNX18, SNX8, SOAT1, SOD1, SORBS1, SORL1, SOX4, SOX9, SPAG9, SPARC, SPATS2L, SPC24, SPC25, SPCS1, SPDL1, SPEF2, SPEN, SPG7, SPINDOC, SPP1, SPR, SPRYD3, SPTBN1, SPTLC3, SQLE, SREBF2, SRFBP1, SRGAP1, SRI, SRPK1, SRRM1, SRRM2, SRRT, SRSF11, SRSF4, SRSF7, SSRP1, ST3GAL1, ST6GALNAC4, STAG1, STAP2, STARD10, STAT5B, STAU2, STC1, STEAP2, STK17A, STK26, STX11, STX17, STX7, SUCO, SUPT16H, SUPT6H, SUV39H1, SUZ12, SWAP70, SYCE2, SYNCRIP, SYNE2, SYNGR1, SYPL1, SYTL1, SYTL2, TACC2, TAF1B, TAF5, TALDO1, TAMALIN, TARDBP, TAX1BP1, TBC1D2, TCERG1, TCF19, TCF20, TCF3, TCF4, TCF7L2, TCN1, TCOF1, TCP1, TECR, TEDC2, TET2, TEX2, TEX264, TEX30, TFAP2A, TFAP2B, TFDP1, TFRC, TGFB2, THAP12, THAP7, THEM5, THOC6, THOC7, THRAP3, TIAM1, TICRR, TIMELESS, TIMP1, TIPARP, TIPE3, TLCD1, TLE1, TLE4, TLE5, TM2D2, TM7SF2, TM9SF3, TMA16, TMBIM1, TMBIM6, TMEM154, TMEM192, TMEM201, TMEM205, TMEM218, TMEM238, TMEM54, TMEM65, TMEM97, TMEM9B, TMF1, TMOD3, TMPO, TMTC4, TMX4, TNFRSF6B, TNNT1, TNRC18, TNRC6C, TNS4, TOB1, TOMM70, TONSL, TOP2A, TOPBP1, TOPORS, TP53I13, TPD52, TPM1, TPMT, TPR, TPX2, TRIM2, TRIM28, TRIM29, TRIM38, TRIM44, TRIM59, TRIM8, TRIP11, TRIP13, TRIP6, TROAP, TRPV3, TSC22D1, TSEN34, TSPAN12, TSPAN18, TTC38, TTF2, TTK, TTLL7, TTYH3, TUBA1A, TUBA1B, TUBB, TUBB2A, TUBB4B, TUBE1, TUBGCP2, TUBGCP5, TUFM, TUSC3, TUT4, TUT7, TXNDC12, TXNDC17, TXNIP, TYMS, U2AF1, UACA, UBA2, UBA5, UBAP2, UBE2I, UBE2O, UBE2S, UBE2T, UBFD1, UBN1, UBR3, UBXN4, UCHL1, UCHL3, UGP2, UHRF1, UHRF2, UNG, UPK3B, URI1, USE1, USP1, USP12, USP24, USP39, UTP3, UTRN, VAMP8, VAT1L, VCAN, VDAC1, VDR, VEZF1, VRK1, VSIG8, VSNL1, WARS1, WBP4, WDFY3, WDHD1, WDR43, WDR76, WFS1, WIF1, WIPI1, WNT10A, WNT11, WNT5B, WRAP73, WRNIP1, XIAP, XRCC1, XRN2, YES1, YIF1A, YTHDF2, YWHAB, YWHAH, ZBTB2, ZBTB7A, ZBTB8A, ZDHHC13, ZDHHC18, ZFHX3, ZMIZ1, ZNF205, ZNF395, ZNF496, ZNF503, ZNF639, ZNF644, ZNF703, ZNF750, ZNHIT6, ZPR1, ZSCAN21, ZW10, ZWILCH

Column: 12864_2024_10820_MOESM3_ESM.xlsx-Unique_Down-gene
Genes (796): AAMDC, AATF, ABCB7, ABCD3, ABHD17C, ABHD6, ACSL1, ACSS3, ACTG1, ACTR2, ACVR2B, ACYP1, ADAM17, ADAM9, ADGRA3, ADNP2, AFF1, AFG2A, AGPS, AIMP2, AKAP8L, AKAP9, ALB, ALDH16A1, ALDOC, ALG12, ALKBH6, ANAPC1, ANAPC4, ANAPC7, ANGEL2, ANK3, ANKS3, APAF1, APBB2, APC, APCDD1L, APP, ARGLU1, ARHGAP12, ARHGAP9, ARHGDIB, ARHGEF1, ARID1A, ARL5B, ARMC9, ARMCX2, ARMH4, ASAP2, ASPH, ATP11B, ATP8B1, ATXN10, ATXN2L, AURKC, B4GALT2, BABAM1, BAZ1A, BCAS4, BCL10, BCL2L12, BCL3, BCL7A, BDH2, BDP1, BIN1, BRD10, BTBD8, BUD13, C11orf58, C14orf119, C1GALT1, C3orf38, CA5B, CADM3, CALM2, CAPRIN1, CAPRIN2, CBX7, CBX8, CCAR2, CCDC171, CCDC181, CCDC28B, CCDC43, CCDC6, CCN3, CCNK, CCNQ, CCNY, CCT3, CD2BP2, CD302, CD81, CDC25A, CDC42BPA, CDC73, CDCP1, CDK13, CDK8, CDKL5, CDV3, CEBPD, CEBPG, CENATAC, CENPB, CEP120, CEP131, CEP43, CEP57L1, CEP95, CEP97, CFAP96, CFAP97, CHCHD4, CHI3L1, CHL1, CHSY1, CHTOP, CLASRP, CLIP1, CLSTN1, CMAS, CMC2, CMTM7, CNN1, CNOT1, CNOT6, COBLL1, COPB2, COPS7B, CORT, COX18, CPNE3, CRADD, CRELD2, CRNKL1, CRTC3, CSDE1, CSGALNACT1, CSNK1D, CSTF1, CSTF2T, CTDP1, CTNNA1, CUL4B, CWC22, CWC25, CWC27, CXXC5, CXorf38, CYP1B1, CYP51A1, CYP7B1, DCAF1, DCAF11, DCP2, DCPH1, DCPS, DDX23, DDX50, DDX52, DENND4C, DHCR24, DHRS7, DHX15, DHX30, DHX38, DHX40, DIAPH1, DIPK2A, DIS3, DIS3L, DLX4, DMAP1, DNAJB14, DNAJC17, DNAJC19, DNMT3A, DNPH1, DOCK9, DONSON, DR1, DUSP6, EFEMP2, EFNB2, EHBP1, EHMT1, EIF3E, EIF4A2, EIF4H, ELAC1, ELK4, ELOVL6, ELOVL7, ELP1, ELP4, ELP5, EMC2, EML3, EML4, EMSY, ENKD1, ENTPD4, EP300, EPB41, EPHB4, EPS8, EPS8L2, ERAL1, ERBIN, ERI2, ERO1A, ERP29, ERP44, ETV3, EVC2, EWSR1, EXOSC10, EXOSC3, EXOSC7, F3, FAAP24, FAF2, FAM114A1, FAM13A, FAM193B, FAM20C, FAM81A, FANCC, FBXO11, FCHSD2, FILIP1, FLNA, FOXO1, FST, GAB1, GABPA, GABPB2, GADD45GIP1, GALNT1, GALNT3, GALNT7, GAPVD1, GEMIN6, GFER, GFRA1, GGNBP2, GIGYF1, GLCE, GMEB1, GNAI1, GNB2, GNL1, GOLPH3, GORAB, GPANK1, GPBP1, GPM6B, GPR137, GSN, GSTA4, GTF2IRD1, GTF3C3, GTF3C4, GTF3C6, HACD2, HACD3, HACE1, HARS1, HARS2, HAUS1, HDAC4, HDHD5, HIF1A, HNRNPA0, HNRNPLL, HOOK3, HSPA1L, HTRA2, HUWE1, HYKK, ICMT, IDI1, IFI6, IFT38, IFT80, IGSF8, IGSF9, IK, IKBIP, IL10RA, ILK, IMMT, INTS10, INTS12, INTS13, INTS8, INVS, IP6K2, IPO11, IPO8, IPO9, IQGAP1, IREB2, IRF2, ISG20L2, ITGA7, JDP2, JPT2, JRKL, KANSL1, KANSL3, KAT6B, KDM1A, KDM3B, KDM5A, KIAA0513, KIAA0753, KIAA1143, KIF3A, KIZ, KLF13, KLF6, KLHL12, KLHL36, KNOP1, KRAS, KRR1, KRT17, KTN1, L3MBTL2, LEMD2, LEO1, LIN52, LMF1, LMNA, LMO7, LNPK, LRAT, LRBA, LRR1, LRRC8B, LRRCC1, LSM6, LTA4H, MAD1L1, MAP2K6, MAP3K21, MAP3K4, MAP3K5, MAP4K4, MAPK6, MAPK8IP1, MAZ, MCC, MCCC1, MCL1, MCM3AP, MECP2, MED28, MEF2A, METTL17, MFAP3L, MFN1, MFSD11, MGAT2, MICAL3, MICALL2, MIDEAS, MIGA1, MIPOL1, MITD1, MMP9, MORC3, MPHOSPH6, MRI1, MRM1, MRPL38, MRPL47, MRPL58, MRPL9, MRPS22, MRPS31, MSANTD2, MTA1, MTAP, MTFMT, MTR, MTRF1L, MUTYH, MYCBP2, MYH9, MYL12A, MYL6B, MYO9B, NAA16, NAB1, NAGK, NAGPA, NCK1, NCOA2, NCOR1, NDUFA9, NEDD4, NEMP2, NENF, NEO1, NFATC2IP, NFKB1, NFKB2, NFYB, NHLRC2, NIPSNAP1, NLE1, NLN, NOL11, NPEPL1, NPEPPS, NPHP4, NR4A3, NRF1, NRP1, NSRP1, NSUN5, NT5C2, NUDT15, NUDT2, NUDT6, NUFIP1, NUP107, NUP133, NUP188, OBSL1, OGA, OGDH, OGG1, OSBPL10, OSCP1, OTULIN, P3H1, PACSIN2, PADI3, PAG1, PANK1, PAPOLG, PARP2, PATZ1, PBX2, PCCA, PCGF1, PCGF5, PDCD7, PDCL3, PDIA5, PDIA6, PDIK1L, PDK4, PDLIM5, PDXK, PEAK1, PFKP, PGM2, PGS1, PHC1, PHF5A, PIAS3, PIH1D1, PIN4, PITPNB, PJA2, PKN2, PLEKHF2, PLIN2, PLK2, PLXNA2, PNRC1, POFUT3, POGLUT3, POLG, POLR2I, POLR2K, POP4, POT1, POU2F1, PPFIBP2, PPIF, PPIP5K2, PPP1CC, PPP1R12A, PPP1R12C, PPP1R35, PPP2R3A, PPP3CA, PPP4R1, PRDX3, PRDX5, PRKAG2, PRKCSH, PROSER1, PRPF3, PRPF38A, PRPF40A, PRPF6, PRPF8, PRPS2, PRRC1, PSMA4, PSMA8, PSMB2, PSMB3, PSMD5, PSME3IP1, PTGR1, PTGR3, PTK7, PTPMT1, PTPN1, PTPN11, PTPN2, PTTG1IP, PXDC1, PYGO1, PYM1, R3HDM1, R3HDM4, RAB4A, RAB8A, RACK1, RAD23B, RAD51B, RAD54L2, RAI14, RALBP1, RAP1B, RAP2C, RAPGEF5, RAPH1, RASA1, RASAL2, RASGEF1B, RBFOX2, RBL2, RBM12B, RBM14, RBM4B, RBM6, RBMS2, RCBTB1, RCC2, RFX7, RFXANK, RHBDD2, RHBDD3, RHOA, RHOB, RIPK1, RND1, RNF135, RNF20, ROCK2, RPP21, RPRD1A, RPS27L, RPS6KA5, RPS6KB1, RRAS, RRAS2, RSPRY1, RTN4IP1, RTTN, S100A11, SAP130, SAP30BP, SART3, SAXO6, SCAF4, SCAI, SCIN, SCLT1, SELENOM, SENP1, SERPINB1, SERPINB10, SESTD1, SETDB2, SF1, SF3A1, SF3A2, SF3B1, SF3B6, SGMS1, SGPP2, SH3BP5L, SH3RF1, SH3RF2, SHTN1, SIPA1L3, SLC22A17, SLC25A25, SLC25A29, SLC30A1, SLC35B3, SLC35F2, SLC71A2, SLC9D1, SLK, SLTM, SLX9, SMARCAD1, SMARCAL1, SMG5, SMNDC1, SMTN, SMURF2, SNAPC1, SNIP1, SNW1, SNX2, SNX4, SOCS5, SOCS7, SOS1, SOS2, SOX5, SRPK2, SRSF12, SRSF5, SRSF9, SSH2, SSR3, ST8SIA1, STARD7, STAT1, STIM2, STK16, STK24, STOML1, STT3A, SUB1, SUPT3H, SYMPK, SYTL4, TAB1, TADA1, TAF1A, TAF1B, TAF1C, TAF3, TAF6, TAF6L, TANC1, TAOK1, TAOK3, TAPT1, TASP1, TBC1D15, TBC1D5, TBCA, TBCCD1, TCAF1, TCTN2, TEKT2, TET1, TFRC, TGFBR1, TGIF2, THADA, THAP2, THAP9, THG1L, THOC1, THUMPD1, TIA1, TINF2, TLK2, TM2D3, TMED3, TMEM102, TMEM108, TMEM120A, TMEM132C, TMEM139, TMEM14A, TMEM165, TMEM183A, TMEM38B, TMEM43, TMX3, TNRC6A, TOGARAM1, TOP1, TOP2B, TOP3B, TOPAZ1, TOR1AIP1, TOR1AIP2, TP53BP2, TPM3, TPP2, TRAF3, TRAF7, TRAFD1, TRAM1, TRIO, TRMT11, TRMT1L, TRMT6, TRRAP, TSC22D2, TSPAN15, TSPAN5, TTC27, TTC5, TTC9, TWF1, TWSG1, UAP1, UBAP2L, UBXN7, UGDH, ULK3, UMPS, UPF1, USE1, USF3, USP14, USP2, USP28, USP31, USP40, USP42, USP48, USP54, USPL1, UTP11, VANGL1, VASP, VAT1L, VCL, VEGFB, VGLL4, VIM, VPS26A, VPS26C, VPS28, VPS29, VPS35, VPS36, VPS54, VPS72, VRK2, WAPL, WDR1, WDR18, WDR19, WDR45B, WDR5, WDR6, WDR70, WHAMM, WNK1, WNK3, WRAP53, WWTR1, XRCC6, YIF1B, YTHDF3, YWHAE, YWHAZ, ZBTB38, ZCCHC14, ZCCHC8, ZFP37, ZMYM2, ZMYM4, ZNF207, ZNF217, ZNF236, ZNF24, ZNF274, ZNF354C, ZNF394, ZNF397, ZNF432, ZNF444, ZNF449, ZNF45, ZNF462, ZNF575, ZNF703, ZNF711, ZNF771, ZNF830, ZRANB3, ZSWIM6

Column: 12864_2024_10820_MOESM3_ESM.xlsx-Unique_Up-gene
Genes (582): AASS, ABCB10, ABCC8, ABCD1, ABCE1, ABHD3, ABRAXAS1, ACAA2, ACBD5, ACOT9, ACOX3, ACP6, ADAMTSL3, ADCK5, ADGRG1, AFAP1L2, AHCY, AHCYL2, AIG1, AK2, ALAS1, ALCAM, ALDH5A1, ALG14, ALKBH3, ALOX12, ALOX15B, ANAPC5, ANKRD13A, ANKRD50, ANTKMT, ANXA4, AP2S1, APCDD1, APLP1, ARHGAP17, ARHGDIG, ARSA, ARV1, ASCC3, ASTN2, ATAD2B, ATF6, ATG16L1, ATG7, ATP6V0C, ATP6V0D1, AUP1, AVPI1, B4GALNT3, BAIAP2L1, BCS1L, BET1L, BLMH, BLOC1S2, BMP4, BOP1, BTAF1, BTBD1, BUD31, BZW1, C15orf61, C1orf122, C2orf76, C6orf120, C6orf89, CACNG1, CADPS2, CALD1, CAPZA2, CBLN4, CC2D1B, CCDC120, CCDC28A, CCNDBP1, CCPG1, CDC34, CDC42BPG, CDC42EP3, CDK7, CDYL, CECR2, CFAP69, CHCHD10, CHCHD5, CINP, CIPC, CLCN3, CLCN4, CLDN10, CLIC1, CLIP4, CMYA5, CNN3, CNPPD1, CNPY4, COA5, COG7, COPE, COPS5, COPS6, COQ6, COX5B, COX6B1, CPT1A, CRYBG1, CRYBG3, CSNK2B, CTIF, CTSA, CTSB, CUL3, CUTA, CYB5R2, CYBRD1, CYFIP1, CYTH1, DALRD3, DARS1, DCTN6, DDHD1, DDX49, DDX56, DENND10, DENND2D, DESI1, DESI2, DHRS1, DNAJC21, DNASE2, DOLK, DRG1, DROSHA, DSC3, DSG4, DUSP11, DXO, DYNC1LI2, ECD, ECI1, ECPAS, EDEM2, EDRF1, EFCAB11, EIF1AD, EIF2B4, EIF2B5, EIF2S1, EIF2S3B, EIF3A, EIF3B, EIF3D, EIF3G, EIF3H, EIF3L, EIF4E2, EIF6, ELAC2, ELOC, EMC6, EMC7, EML2, ENAH, ENDOD1, ENGASE, ENOX2, EPB41L4A, EPB41L4B, EPHA1, EPRS1, ESCO1, ESRP2, ETF1, EXOG, EXTL2, FAM114A2, FAM204A, FAM222A, FBXL5, FBXO8, FGF21, FITM2, FLII, FMO4, FNBP1, FOXN1, FRS2, G6PD, GABARAPL2, GAMT, GATM, GBF1, GBGT1, GET3, GFUS, GGA2, GHITM, GIGYF2, GLMN, GNB1L, GNG2, GNMT, GNPDA2, GOLGA1, GOLGA7, GPC1, GPCPD1, GPN2, GPRC5D, GRAMD4, GSPT1, GTF2F2, GTF2H1, GUK1, GULP1, HABP4, HADHB, HCK, HDDC2, HEATR5A, HECTD1, HEPHL1, HES4, HIKESHI, HMOX1, HOMER1, HOOK1, HS1BP3, HS3ST2, HSPA2, HYPK, IDH3A, IDH3B, IDH3G, IDNK, IER3, IFIH1, IFT25, IGFLR1, IGHMBP2, IMPDH1, JAK1, JMJD4, JMY, JOSD2, KANK4, KASH5, KATNB1, KCTD6, KDM4C, KIAA0930, KIFC3, KRT33A, KRT35, KRT36, KRT39, KRT85, KRTAP11-1, KRTCAP2, LAMP1, LAMP2, LAMTOR2, LANCL1, LAP3, LCK, LCMT1, LEF1, LEPROTL1, LGALS8, LIPG, LPCAT3, LPGAT1, LRIF1, LRRC42, LRRC47, LYPD6, LYRM1, LYST, MAFB, MAGI3, MAL2, MAP3K20, MAP4K2, MAP7D2, MAPRE3, MAPT, MAT1A, MAX, MCEE, MCOLN1, MDH2, MED19, MED29, MEMO1, METTL23, METTL9, MFSD1, MGST3, MIER3, MIIP, MIOX, MKNK1, MLYCD, MMADHC, MON1A, MOSPD2, MPP1, MRPL14, MRPL16, MRPL17, MRPL27, MRPL3, MRTO4, MSRB2, MST1, MT-CO1, MT-CO3, MTMR3, MTURN, MYO5A, MYO5C, MYO6, MYOF, NAAA, NANS, NDUFA13, NDUFA6, NDUFAF3, NDUFAF5, NDUFAF8, NDUFB5, NDUFB7, NDUFS5, NDUFS7, NFE2L1, NFE2L3, NFKBIL1, NFX1, NHP2, NIBAN1, NIM1K, NKPD1, NMD3, NME1, NME2, NPDC1, NRG2, NSF, NSUN2, NUB1, NUBPL, NUDT16L1, NUDT19, NUDT5, OAS1, OTUD3, OXR1, OXSM, PAK3, PAPLN, PCSK1N, PCSK6, PDAP1, PDE4B, PHEX, PHKG2, PHYH, PLCG2, PLEKHA5, PLEKHA8, PLGRKT, PLPP1, PNKD, PNPO, POC1B, POLR2L, POP5, PPP1R11, PPP1R14C, PPP2R2A, PPP3CC, PPT2, PRELID3A, PRKAR2A, PRKAR2B, PSMA6, PSMB1, PSMB10, PSMB4, PSMB7, PSMG4, QPCTL, RAB11FIP2, RAB12, RAB3GAP2, RAB6A, RAB7B, RABEPK, RANGRF, RAPGEF4, RARRES2, RBBP9, RELCH, REPIN1, RER1, REXO2, RFESD, RIDA, RINT1, RLIG1, RNASEK, RNF10, RNF145, RNF25, RNF34, RNF39, RNF40, RNMT, ROMO1, RORA, RPAP2, RPL21, RPL22, RPL37, RPS5, RPSA, RTCA, RTN4, RTRAF, S1PR3, SC5D, SCD, SDAD1, SDK1, SDK2, SEC61G, SELENBP1, SEMA4B, SENP2, SERAC1, SERPINE3, SH3BP5, SIRT2, SIRT7, SKIC3, SLAIN2, SLC20A2, SLC30A9, SLC35B1, SLC35F5, SLC36A1, SLC44A1, SLC49A4, SLC7A2, SLC9A9, SMAD1, SMARCD2, SMIM19, SNAPC5, SNX13, SNX15, SNX9, SORL1, SP6, SPINT2, SPIRE1, SPMAP2, SPNS1, SPTAN1, SRP14, SRP72, SSR4, STK17A, STK17B, STK3, STX12, STYXL1, SUCLA2, SUN2, SYAP1, SYNRG, TAB2, TAF10, TAF12, TARS1, TBC1D12, TBC1D23, TBC1D30, TBC1D32, TBX3, TCEAL1, TCEANC, TCP11L2, TENT2, TENT5A, THAP5, THOC5, THOC7, TIMM8B, TIMP2, TMED5, TMEM14C, TMEM150A, TMEM208, TMEM50B, TMEM53, TMEM62, TMEM63A, TMEM68, TOB1, TOM1, TOMM7, TPD52, TRAPPC2B, TRAPPC4, TRMU, TRNT1, TRPM4, TSC22D3, TSPAN17, TSPAN2, TSPAN31, TSPAN33, TSR1, TSSC4, TTC39C, TUBA4A, TUBB2B, TXN, TXNL4A, UBE2B, UBE2D2, UBE2W, UBE4A, UBLCP1, UBXN6, UCHL5, UFM1, UGCG, UNC5B, UNC5C, UQCC6, UQCRQ, UROS, USB1, USP15, USP53, USP6NL, UST, VARS1, VPS13A, VPS13D, VPS18, WASHC1, WDFY2, WDR24, WDR26, WDR59, WDR83, WDR93, WIPI2, WLS, WNT3, YARS1, YIPF1, YIPF6, YOD1, ZBTB43, ZDHHC20, ZDHHC4, ZFTRAF1, ZFYVE26, ZFYVE27, ZMAT5, ZNF185, ZNF205, ZNF583, ZNF618, ZNF655, ZNF710, ZNF768, ZNHIT1

Column: 12864_2024_10820_MOESM4_ESM.xlsx-Unique_Down-gene
Genes (374): ABHD16A, ABHD3, ACAD8, ACOT9, ACSF3, ACSL3, ACVR1, ACVR1B, ADCK5, AHI1, AKAP11, AKAP13, ALDH18A1, ALDH4A1, ALG14, ALG5, ALOX12, AMTN, ANAPC5, APBB1, APCDD1, APIP, APOO, ARHGEF19, ARID1B, ARL4A, ARMC6, ARPC1B, ASCC3, ASPSCR1, ASS1, ASTN2, AURKAIP1, BAG2, BAG3, BAG5, BAIAP2L1, BAMBI, BBS7, BCKDHB, BCL11A, BEAN1, BMP2, BOC, BRD7, BRWD1, BTBD10, BTG3, BTRC, BZW2, C5orf24, C9orf72, CACHD1, CADPS2, CALCOCO2, CAMSAP1, CAND1, CAPG, CASD1, CCDC148, CCDC91, CCNA1, CCND1, CD276, CD2AP, CDC42EP3, CEMIP2, CEP112, CEP63, CERS4, CIAO2B, CLCA2, CLDND1, CLIC1, CLK2, CMSS1, CNOT4, CNPY3, COMMD3, COMMD9, COMT, CRIM1, CRPPA, CRYBG1, CSGALNACT2, CTSC, CTSV, CUL5, CYB5R2, CYC1, CYFIP2, CYTH1, DACH1, DAD1, DDX59, DEPDC7, DNAJB12, DNAJC21, DNAJC28, DNM1L, DOK5, DSG3, EAF2, EFHC2, EIF3B, ELOF1, EMC9, ENO3, ENTPD3, ETFA, FAM222A, FAT2, FBXL5, FCHO1, FHOD3, FLCN, FMNL2, FOXP4, FRMD4A, G3BP2, GALNT10, GAMT, GARRE1, GFPT1, GGA2, GINM1, GLDN, GOLGA7, GPAT2, GPC1, GPNMB, GPR153, GRIA3, GRPEL2, GSKIP, GTF2I, GULP1, HAS3, HELQ, HIPK3, HMOX1, HOXC13, HS3ST6, HSF2, HSPA6, IL20RB, INKA1, INPP5F, IQANK1, IQCB1, IQSEC1, IRF2BP2, JAK1, JAK2, KAT2B, KATNIP, KAZN, KBTBD2, KCTD9, KDM3A, KIAA2013, KIDINS220, KITLG, KLF10, KLHL24, KRT14, KRTCAP2, LAMC1, LANCL1, LAPTM4A, LARP4, LIFR, LMCD1, LPAR3, LPGAT1, LRRC42, LRRC8D, LURAP1L, MACF1, MACO1, MAN1C1, MAN2A1, MAP2K1, MAP3K20, MAP7, MAT2A, MBNL2, MCUR1, MDFI, MED14, MED21, METTL22, METTL9, MGST2, MIA3, MIB1, MID1, MINDY4, MINK1, MIPEP, MMUT, MPND, MPP1, MREG, MRPL11, MT-ATP6, MT-ND4, MT-ND5, MTCL1, MTSS1, MTUS1, MYCL, NAA50, NAPEPLD, NBAS, NDFIP1, NDUFV1, NEK1, NEK9, NGEF, NIM1K, NIN, NIPAL3, NMD3, NOA1, NOAZFP, NOL10, NOP10, NPDC1, NPPC, NSMAF, NSMCE1, OMA1, ORC2, OTUD3, PACRGL, PCBD1, PCED1A, PCSK1, PCYOX1L, PDLIM7, PDSS1, PIK3C2A, PIP4K2A, PJA1, PLCB1, PLEC, PLTP, PMPCB, PNKP, PNPT1, POC1B, POLR1H, PPM1B, PPP2R2A, PPP2R5A, PRDM1, PRDM5, PREP, PRP4K, PSMG4, PTP4A2, PTPN4, PTPRE, PURB, QKI, RAB11FIP2, RAP1GDS1, RASSF10, RBFOX3, RCAN3, RERE, REX1BD, RHOBTB3, RIN2, RLF, RMP64, RNF128, RNF145, RNF34, RNGTT, RSPH3, RWDD3, RYK, SAMD8, SCAMP1, SCAPER, SCPEP1, SDC4, SDCBP, SDK2, SEC63, SEMA4C, SF3B5, SHISAL1, SIPA1L2, SLC25A28, SLC35B1, SLC35E3, SLC39A14, SLC39A7, SLC44A1, SLC4A7, SLCO5A1, SMAD7, SMIM13, SMOX, SMYD2, SNX18, SNX25, SNX27, SNX9, SOAT1, SORBS1, SPCS3, SREBF2, SRI, SRPRB, SSBP3, ST3GAL1, ST6GALNAC4, STEAP2, STEEP1, STK17B, STK26, STK3, STUB1, STX3, SUCLA2, SUCO, TACC2, TARS1, TCEA3, TECPR2, TENT5A, TET2, TFEB, TGS1, TIPE3, TLE4, TM7SF3, TMEM168, TMOD3, TP53INP1, TPRKB, TRAK1, TRIM29, TRIP4, TRPS1, TTC8, TTLL7, TUBGCP6, TXNRD1, UBC, UNC5B, UQCC2, USP8, UST, VCPIP1, WDR33, WNT10A, WNT3, XRN1, YAF2, YBX3, YWHAG, ZC3H12C, ZC3H7B, ZFP1, ZNF414, ZNF445, ZNF503, ZNF532, ZNF777

Column: 12864_2024_10820_MOESM4_ESM.xlsx-Unique_Up-gene
Genes (234): ABHD6, ABLIM1, ACADS, ACP7, ACSL1, ACTN4, ADGRL2, AGPAT3, ALOX12B, ANKRD46, APOE, APP, APPL1, ARAP2, AREG, ATF3, ATP11B, B3GNT8, BBS12, BCAP29, BICD2, BIN3, BTG2, C12orf56, C21orf91, CAB39L, CAMSAP3, CAMTA1, CANT1, CAPN2, CASP14, CBLC, CBR3, CEACAM16, CFLAR, CHP2, CLDN1, CLEC3B, CNDP1, COTL1, CRABP2, CSRP2, CUX1, CYB5A, CYTIP, DAGLB, DDX41, DHRS7, DMXL2, DNASE1L3, DNPEP, DUSP16, DUSP6, DYNC2LI1, EFNB2, EGLN3, ELF3, ELOVL4, EPHB6, EPS8, ERBB3, ERMP1, EVPL, EZR, F3, FAM162A, FAM50A, FAM81A, FBP2, FGF2, FLRT3, FST, FZD10, GAS6, GATA3, GGT5, GLCE, GMPPA, GPR37, GPT, GPT2, GRAMD2B, GRHL3, GSDMD, GSN, HACD3, HACL1, HBEGF, HEATR3, HERC1, HOMER2, HSPA4L, ID3, IL1R1, INSIG1, IRAK4, IRX3, ITPRID2, KCNK1, KIF21A, KLF2, KLF4, KRT1, KRT25, KRT28, KRT73, KRTDAP, LARP1B, LLGL2, LMO7, LRAT, LRATD1, LRP6, MACROD1, MADD, MAP3K1, MAP3K8, MAP9, MAPK3, MARK4, MB21D2, MICAL1, MICALL2, MOCS2, MUC15, MXI1, MYC, MYCBP2, MYO10, MYO1E, NEBL, NECTIN1, NFIL3, NQO2, NR1H3, OCIAD2, OCLN, OGFOD2, OSBPL5, OSTM1, PADI1, PBX2, PDK1, PDLIM5, PDZRN3, PEX3, PFKM, PLA2G4A, PLAU, PLEKHG1, PLXDC2, PMP2, PNPLA2, POLR3GL, PPFIBP1, PPFIBP2, PRKAG2, PRKCE, PROSER2, PRR7, PTPN11, PTTG1IP, PUS7L, QDPR, R3HCC1, RAB11FIP1, RAB5C, RAC1, RALGAPA1, RASGEF1B, RBM3, RHPN2, S100A14, SACK1B, SCEL, SELENOM, SERPINB10, SGMS1, SH2D4A, SH3BGRL3, SIGIRR, SIK3, SIPA1L1, SLC22A5, SLC30A1, SLC34A3, SLC35F2, SLC39A8, SLC41A2, SLC44A2, SLC47A2, SLC49A3, SNX2, SNX3, SPATS2L, SPOPL, ST14, STAM2, STRN, SULF2, SUOX, TBCB, TCN2, TDG, TFAP2A, TGM7, THRB, THUMPD3, TIAM1, TIPARP, TJP1, TJP3, TLE3, TMCC3, TMEM147, TMEM14A, TNFAIP8, TNIK, TNNI3, TOB2, TP53I3, TPM1, TSPAN7, TTLL1, TWF1, TXNDC5, UGDH, UTRN, VIM, VPS4B, WWC1, WWC3, ZFP36L1, ZNF593

Column: 12864_2024_10820_MOESM5_ESM.xlsx-Unique_Down-gene
Genes (99): ABCC1, ACOT7, ADD3, ALCAM, ALOX15B, ANO6, ANXA1, AOPEP, ARHGAP28, ATP23, ATP5F1B, BCL6, BCS1L, C9orf152, CCT2, CCT7, CELSR2, CIB2, CIRSR, CNN3, DAPL1, DCLK3, DEAF1, DIPK1C, DNPEP, DSG1, ECI2, ECRG4, EEF1E1, EIF1AX, EIF2B4, EIF4G2, ELF3, EXPH5, FBP2, FGFR3, FMN1, FZD10, GXYLT1, HERPUD1, HES1, HES7, HEY1, KDM2B, KIF13B, KIF21A, KLF4, KLHDC8A, KLK10, KLK12, KRT25, KRT27, KRT28, KRT71, LPAR6, LRRK2, MBNL1, MTCH1, MUC15, MUL1, MYC, NAALADL2, NIFK, NKD1, NKPD1, NOTCH1, NOTCH3, NUB1, OCIAD2, OCRL, PAK1, PCDH7, PLEKHG1, PLGRKT, PLXDC2, PNPLA2, RARRES2, RASSF7, RHOV, RTRAF, SEMA4D, SFXN1, SLC25A5, SLC37A3, SLC41A2, SORL1, SPP1, STK17A, STX11, THOC7, TMEM65, TMEM97, TOB1, TPD52, TPMT, TRIM8, TUFM, UBAP2, ZNF750
